Paper: PMC3986526
Gene lists read by software from the paper's tables and supplementary files (Rummagene). Names were converted to human gene symbols, whatever the organism studied; row order is not kept.

Column: fgene-05-00073.nxml--Pharmacogenomic_marker
Caption: of actionable and clinically relevant markers including both somatic (Table 1) and germline (Table **2**)  Selected germline pharmacogenomic markersBIMCYP2B6CYP2D6DPYDG6PDMLH1, MSH2, MSH6, PMS2SLCO1B1SLC28A3TCL1ATPMTUGT1A1
Genes (10): BCL2L11, CYP2B6, CYP2D6, DPYD, G6PD, SLC28A3, SLCO1B1, TCL1A, TPMT, UGT1A1
